Gene lists read by software from the paper's tables and supplementary files (Rummagene). Names were converted to human gene symbols, whatever the organism studied; row order is not kept.

Genes (6): IL17A IL10 GAPDH IL6 IL17C TJP1
Column: ijms-22-06431.nxml--Gene
Caption: IL-8, IL-10, IL-1β, IL-17A, IL-17C, and GAPDH are listed in Table 1 (human) and **Table 2**  Mouse primer sequence for qPCRIL-6IL-8IL-10IL-1βIL-17CIL-17ATNF-αZO-1OccludinE-cadherinGAPDH

Paper: PMC8233984
